Source: Rummagene, which extracts columns of genes from supplementary tables. Genes are given as human symbols even where the study used another organism, and not in the table's order.

Genes (19): CPEB3, CARD8, MICAL2, PHACTR3, FLNB, BEX3, CLCA2, KHNYN, NANOG, MYH6, KATNA1, DCXR, SREK1, MUC16, PCGF5, EIF2B3, RFC3, CLMN, AIM2
Column: cmar-14-1125.nxml--Gene
Caption: samples. After ruling out genetic variations, 19 tumor-related somatic mutations were confirmed (shown in **Table 1**)  Somatic Variants Detected in the PatientFLNBCLCA2MICALCLMUC16DCXRSREK1PCGF5BEX3MYH6KHNYNNANOGRFC3CARD8PHACTR3KATNA1AIM2EIF2B3CPEB3CLMN

Paper: PMC8925907
